Paper: PMC7053378
Source: Rummagene, which extracts columns of genes from supplementary tables. Genes are given as human symbols even where the study used another organism, and not in the table's order.

Column: fimmu-11-00325.nxml--Human
Caption: ACKRs have at least one (putative) zebrafish ortholog (6, 30, 44) as shown in **Table 1**  Chemokine receptor genes, their ligands and their role in embryonic development, cancer progression, wound-induced inflammation and pathogen-driven inflammationCXCR1CXCR2CXCR3A CXCR3BCXCR4CCR2ACKR3
Genes (5): CXCR4, ACKR3, CXCR1, CCR2, CXCR2
